Source: Rummagene, which extracts columns of genes from supplementary tables. Genes are given as human symbols even where the study used another organism, and not in the table's order.

Genes (278): A1BG A2M ABI3BP ACTB ACTBL2 ACTG1 ADAMTS13 ADAMTSL4 AFM AGT ALB ALDOA ALDOB ALS2 AMBP AMY1A ANG ANPEP APCS APMAP APOA2 APOA4 APOB APOC1 APOC3 APOC4 APOD APOE APOH APOL1 APOM ATRN B3GNT2 BCHE BST1 BTD C1R C1RL C1S C2 C3 C4A C4B C4BPA C4BPB C5 C6 C7 C8A C8B C8G C9 CA1 CA2 CCNC CD109 CD163 CD44 CD59 CD5L CDH1 CDH5 CETP CFD CFH CFHR1 CFHR2 CFHR4 CFI CFP CHL1 CLEC3B CNTN1 COL18A1 COX6B1 CP CPB2 CPN1 CPN2 CRISP3 CRP CRTAC1 CSF1R CST3 CTSC DAG1 DBH DCD DEFA1 EEF1A1 EEF2 EFEMP1 EGF ENO1 ENPP2 F10 F11 F12 F13A1 F13B F2 F5 FBLN1 FCGBP FCGR3A FCGR3B FCN2 FCN3 FETUB FGA FGFR1 FITM1 FLNA FN1 FSTL1 FTL GAPDH GBP2 GC GDF5 GP1BA GP5 GPLD1 GPX3 GSN H4C13 HABP2 HBA1 HBA2 HBB HBD HGFAC HLA-A HLA-B HLA-C HP HPR HPX HRG HRNR HSD17B11 HSP90AA1 HSP90B1 HSPA1B HSPA5 HSPA8 HSPG2 HYOU1 IDH1 IGFBP2 IGFBP3 IGFBP4 IGFBP5 IGFBP6 IGFBP7 IGL IGLL1 IL6ST ISLR ITGB1 ITIH1 ITIH2 ITIH3 ITIH4 JCHAIN KALRN KNG1 KRT1 KRT10 KRT19 KRT2 KRT5 KRT6A KRT8 KRT9 LAMB1 LAMP2 LBP LCN2 LCP1 LDHA LGALS3BP LILRB3 LMAN2 LOC102724971 LPA LRG1 LRP1 LTBP1 LYVE1 LYZ MAN1A1 MASP1 MASP2 MBL2 MDH1 MIF MMP2 MMRN1 MST1 MYH9 MYL6 NCAM1 NOTCH2 NRP1 OAF OGN ORM1 ORM2 PCBD1 PCOLCE PCSK9 PCYOX1 PEBP4 PFN1 PGAM1 PGLYRP2 PI16 PIGR PKM PLG PLTP PON1 PON3 POSTN PRDX2 PRDX6 PRG4 PROS1 PROZ PRSS3 PTPRF PTPRG PTPRJ QSOX1 RAC1 RARRES2 RBP4 RNASE4 SAA1 SAA2 SAA4 SCGB3A1 SELENOP SELL SERPINA1 SERPINA10 SERPINA11 SERPINA3 SERPINA4 SERPINA5 SERPINC1 SERPIND1 SERPINF2 SERPING1 SHBG SPP2 SRGN TF TFRC TGFBI THBS1 TLN1 TMSB4X TNXB TPI1 TREML1 TTN TTR TUFM VASN VCAM1 VIM VNN1 VTN VWF YWHAZ ZNF561
Column: 44318_2025_661_MOESM2_ESM.xlsx-Sheet1-Unnamed_2

Paper: PMC12864892
